Paper: PMC11589459
Source: Rummagene, which extracts columns of genes from supplementary tables. Genes are given as human symbols even where the study used another organism, and not in the table's order.

Column: mmc2.xlsx-upregulated-gene
Genes (416): IFI16, TNFSF8, ARHGAP30, LRRC17, C16orf54, DCSTAMP, LPAR4, SOCS6, NR5A2, SLC5A1, EMP1, ARFGAP3, SELL, NLRP3, SPATA31D1, SP9, DIO2, TRPV4, EFNB3, HBA2, VAX1, TNFRSF8, PMAIP1, NLRP12, TUBB1, CCL4, P4HA3, FSIP1, C1QTNF8, CFAP57, TNFSF13B, VWA5B1, ALKBH2, BAZ1A, OLR1, GPR18, FBN2, LILRA1, VDR, NKX1-1, DRC11L, DRAXIN, SULT1B1, CCDC80, BID, OR52N5, ADAMTS2, MACC1, SIGLEC6, TLR8, TMEM88, ZNF578, COL6A3, KCNK2, MMP2, IPCEF1, RPL22L1, SERPINB8, AIF1, OTOGL, BCL2A1, CASP1, S1PR3, C3AR1, LILRB2, LY75, BTC, SPMAP2L, TNFSF18, GLIPR1, NFATC2, COL1A2, PAMR1, TRIB1, IFI30, MNDA, HCK, CTSK, MMP25, ADGRE2, LOC124909483, IL1RN, CD93, SIM2, ADAMTS12, ANXA1, KLHL6, CPVL, UMODL1, PHF19, GRM3, CIMAP1C, GMFG, TREM1, RRM2, LY96, HS3ST6, KCNH4, LOC124904411, IL36R, GBP1, HAL, SACK1C, SLC26A1, CRLF1, CFI, MATN4, IL7R, PDCD1LG2, OR52N1, SHC3, OR1F1, SIGLEC9, CCL3, FCGR3B, H4C13, WDR74, SLC5A10, FNDC1, TYROBP, COL11A1, C2orf76, PRDM13, DNAH17, CGN, GALNT5, CFAP210, MEX3A, KIF17, OLFML2B, KIF9, ICOS, CTSC, SPON2, KCNJ15, RNASE1, TPSB2, HES7, COLEC12, GUCY1A2, CLPSL1, FCGR2B, LIMA1, CLCF1, ZNF66, CPA3, FCGR1A, NFAM1, ABCB4, GPR132, H4C9, BCL10, HTR2B, PIK3R5, MX2, LRRC43, PLPPR4, CSKMT, NCF2, FAM110D, CD48, LUM, GRIN2D, CPZ, PGBD2, JAML, VCAN, SAMSN1, EVI2A, MS4A2, LILRA4, CCL19, PPP1R16B, LYN, ANKK1, COL3A1, ABCB5, FHAD1, CLEC7A, RCAN1, DPEP2, PLAC8, ASGR1, FPR2, LOC124906280, SNX20, LOC124904106, TRIM55, ARHGDIB, COL20A1, PTAFR, MYH3, CLDN10, MFNG, POSTN, COL1A1, CHRM3, WNT16, CTRB1, CCL18, CACNA1E, RBP1, PPIC, RUBCNL, LYZ, CTSS, CELSR1, RPL17, RGS18, GDNF, IKZF1, CSF2RB, CSF3R, SPATA31F1, SCIN, ADAMTS20, MCUB, FOXF2, SEMA4A, HAS2, VAMP8, LTB, TNFAIP6, SEMA6B, FPR3, FGR, STX11, FLI1, TLR4, IGF1, FYB1, EPSTI1, FCN1, RP1, ISG15, ACTL10, TOR4A, OTOA, TRPM6, CD53, SIRPB1, TNN, PIK3AP1, CPXM1, HOMER1, RFLNB, CTRC, KRTAP16-1, NRK, IL1B, CTRB2, TNF, RBM47, CXCR1, DAPP1, CCL2, GPR65, CLEC11A, ACSBG2, SPACA6, SERTAD1, PHLDA1, ZSCAN16, CD226, SGK1, COL5A2, NABP1, CXCR2, P2RX2, RPL41, TEX30, EGR3, CD109, CCL8, MSR1, TNFRSF10C, FOLR2, CD300E, PROM1, SLC38A5, C1orf162, SCIMP, CXCR6, APOL4, CCL3L3, CD86, C1QL2, OR8D1, EGR2, EVI2B, CCR1, GBP6, RTL1, OASL, APOBEC3A, ERN2, EPHB2, IL17REL, MS4A7, CD52, HMCN1, LAT2, GPR34, UTP6, CCER1, SELP, FCER1G, LMNB1, MPEG1, GRIN3B, GJA3, RNF149, FAM241B, MRO, PLEK, FLRT3, RPL36A, KIAA0040, CEACAM4, IL1A, SLITRK6, PLA2G4E, PTPN22, MXRA5, BCO1, CCDC13, LOC124907776, CTHRC1, PNLDC1, DNAH3, APOBR, CD83, SLC6A5, PYCARD, GPIHBP1, KCNJ5, COL5A1, APOC1, TNFRSF10D, WNT4, BACH1, OSM, GARIN1A, LILRA5, HBA1, TNFRSF9, MDK, ADGRL4, BCL6B, STAP1, CCL4L2, AQP9, NREP, UCN2, SOCS1, TPSAB1, EMCN, TMEM95, TMEM154, MLKL, TASL, LST1, BTK, GPR55, GAPT, NALF2, TLR7, GABRR2, IL1R2, HNF1A, NAIP, TRABD2A, ADGRE3, CAPN13, DIPK2B, ASPN, IL2RA, CHD9NB, CILP2, CD68, DCAF8L1, EPHA4, CAPN6, CCL5, AREG, TNFRSF12A, CD84, FPR1, KIAA2012, ZNF267, FAP, BIK, P2RY14, C2orf66, IL1RAP, CT47C1, BICDL2, MAGOH, TEX101, PLAUR, ADAM12, MASP2, S100A16, GBP5, ZNF469, SLC35F4, HSD11B2, ZNF354B, CASP4, SDS, RAB13, PLAAT4, VTCN1, GPR78, ICAM3, KLF14

Column: mmc2.xlsx-upregulated_TPM10_filtered-gene
Genes (51): ANXA1, COL1A2, CCDC80, CCL3, ALKBH2, COL3A1, AIF1, CCL4L2, PHLDA1, TNFRSF12A, COL1A1, HBA1, NAIP, VCAN, CPXM1, IFI30, WDR74, MDK, LUM, RCAN1, OLFML2B, CD83, EGR2, CTSK, RNASE1, SGK1, CCL8, ARHGDIB, FCER1G, HBA2, IL1B, COL5A2, APOC1, ARFGAP3, CCL2, ISG15, COL5A1, EMP1, MMP2, CCL4, CD68, CCL3L3, EGR3, LYZ, RPL41, RPL36A, RPL17, COL6A3, TYROBP, TRIB1, PLAUR

Column: mmc2.xlsx-downregulated-gene
Genes (393): BCAS4, CDKL2, MRGPRE, RALYL, PNMA8C, MPPED2, SCN9A, SLC7A14, PRUNE2, C4orf50, SV2C, KEL, SV2B, RNF112, CALY, TMEM179, PDZRN4, KCNG4, USP20, FRRS1L, DGKB, SPOCK2, ADAM22, FBXL16, CHRNA7, LRRC55, TTLL7, RCAN2, RASSF6, PLA2G2A, CDK5R1, ESRRG, OLFM3, NCS1, SEPTIN3, RAB27B, RAI2, PNPLA2, SYT1, RAB3C, LDB3, PLN, DES, CYP46A1, SPOCK1, RAB6B, DOK4, ATRNL1, FGF14, PCDHAC2, CPEB1, ASB2, TMEM35A, PACSIN1, OPRD1, NAPB, LRRC2, INA, PLBD2, PCBP3, FSD1L, SCG2, SLC6A17, RBFOX1, ALDH4A1, SEZ6L, STEAP3, FAT3, LOC728743, PPP1R3C, MAP1A, LMOD1, TMEM97, GPLD1, LRRC61, VSTM5, RAB3A, VAT1, LRRN4CL, AKAP6, SYP, SNTA1, OLFM4, DEFA1B, LCN2, COMP, ARFGEF3, SAP25, TMEM38A, FRMPD1, FAM234B, MFGE8, TMEM151B, PLCXD3, GPRIN1, VAMP2, AK4, SCN3B, GPR158, AP3B2, NRCAM, KLF15, WNK2, DNAJC6, MYOT, NRIP3, C12orf75, SEZ6L2, DGKI, SLC7A4, NELL2, FILIP1, RIMS3, TRNP1, HILPDA, MYH11, SYNGR3, GPX3, GRIN1, PRODH, RYR2, CLVS2, GABRG3, RTN2, DDAH1, UCHL1, CNN1, LDHD, PLIN5, EPB41L1, PTPRN, TRIM2, FGF13, DDIT4, TMEM255A, RUNDC3A, IGF2, KCNK3, FASN, RAB15, CKMT1A, ST8SIA3, SCUBE1, WNT11, SLC4A1, CNTNAP5, ADM, NMNAT2, TSC22D3, LGI3, SLC4A8, ASTN1, AMIGO1, TRPV1, MAPK10, GP1BB, KCTD16, TMEM130, MAP7D2, SLC29A4, DPP6, CYP4B1, HS3ST2, ADD2, SMIM10L2B, FITM2, KIF3A, TUBA4A, RAB33A, ATP1A3, HOXC8, MPV17L, PRELP, NACAD, ZNF365, CTIF, ENHO, CAP2, DISP2, ELOVL4, FAIM2, LYNX1, GPR137C, PRKAB2, IL17RE, MGAT4C, DEFA3, RGS7BP, CHRNB2, FXYD6, GNAO1, RSPO4, ALDH1L1, NRSN1, PGAP4, PLXNA4, CDK5R2, AQP3, PRPH, SYN1, PPP2R5B, DHCR24, KCNIP4, CNTNAP2, SFRP5, ANK2, LYNX1-SLURP2, AMER3, KIF21A, DEFA1, EEF1AKMT4-ECE2, SYBU, SYT7, SERPINI1, MAPK3, KIF3C, AVIL, HSPB6, MYOC, C14orf132, KCND1, LTF, CAMK2B, GABARAPL1, SUSD5, PAQR9, ABCD2, GDAP1L1, ENO2, TRARG1, UNC13C, MPO, KCNIP3, ATP8A2, GABRE, CADM3, TINCR, CHST9, NWD2, AHNAK2, MAP3K9, KCNB1, RIMBP2, DBNDD1, NSG1, MAP1B, GOLGA7B, CAMK4, WIPF3, KSR2, VWA7, NOS1AP, PDE11A, TTC9, MPP7, ELAVL2, PRR36, STMN2, FAXC, RTN3, PHYHIP, TRPC5, RTN1, CPLX2, DEPP1, SYN2, PTGER3, STAC2, CD24, CHD5, NYAP1, MCF2L2, HSPB7, RPS6KA6, TMEM215, CKMT2, ENTREP3, OPRM1, VAT1L, CORO2A, FAH, BRINP1, STAC, FSTL4, ANK1, RAB3B, CTNNA2, KIF5A, PFKP, SLC2A6, BSN, MAST1, KIF1A, RAB3D, SLC2A1, RGS9, CLIP3, TAGLN3, LOC124900993, LOC124904228, CKB, ATP13A2, CNTFR, ACOT8, CHRFAM7A, DPYSL5, ATCAY, PIRT, GNB5, XK, TMEM108, LINGO2, NOS1, PERM1, HCN2, NECAB3, PCDHAC1, REEP1, ACOT7, GALNT13, ALDOC, SYT9, WFS1, LONRF2, APBB3, PCSK2, DGKH, TMEM63C, CSDC2, FBXO2, DGKG, ACHE, SGSM1, PCLO, DIRAS2, ADCYAP1R1, PHF24, CRACD, CDS2, PTPRR, SGPP2, KLRG2, PPP2R2C, CREG2, KIF5C, TTBK1, ADAM33, VAMP1, RAB39B, SYT4, RAMP1, INS-IGF2, ECE2, KCNQ5, FGF12, RGS1, SOD3, CAMK2A, NTRK1, NSG2, PTPN3, SNAP25, DACT3, CAMK2G, JPH3, DNER, MANEAL, SPTA1, EEF1A2, SNAP91, TUBB4A, LOC112694756, RERGL, TMEM132D, MAPK8IP2, CELF6, PPP4R4, CACNB1, SNPH, NPTXR, RIPOR3, LSS, KRT222, ST8SIA1, JPH4, CACNA1B, MAPT, PIANP, CHGB, LDOC1, GABRG2, CADPS, OGDHL

Column: mmc2.xlsx-downregulated_TPM10_filtered-gene
Genes (123): SLC2A1, MAPK8IP2, TRPV1, ADAM33, HILPDA, PIRT, CNN1, MYH11, ENTREP3, ATP1A3, CTIF, AVIL, LSS, SCN9A, KIF1A, EEF1A2, DNAJC6, RAB3D, PPP2R5B, SYT4, SPOCK2, SYN1, ADM, ADD2, ENO2, PLBD2, DEPP1, INS-IGF2, RTN2, CAMK2G, NTRK1, LGI3, HSPB7, SOD3, RCAN2, AKAP6, TSC22D3, MAST1, MAP7D2, RTN1, SFRP5, LYNX1, KIF3A, DGKH, TMEM255A, NAPB, SNAP25, FXYD6, NMNAT2, RUNDC3A, ATP13A2, DHCR24, CDS2, SYNGR3, DOK4, SCG2, EPB41L1, FBXL16, SPOCK1, TAGLN3, GNAO1, STEAP3, TUBB4A, MRGPRE, TMEM130, CPLX2, DES, VAT1, STMN2, GABARAPL1, STAC, TUBA4A, LOC112694756, NCS1, ALDOC, UCHL1, CKB, NRCAM, LMOD1, REEP1, RGS1, IGF2, RAB6B, VAMP2, FAIM2, PTPRN, DDAH1, PRELP, MAP1A, PFKP, MAP1B, RAB3A, RAB15, ACOT7, CLIP3, ANK2, HSPB6, SYP, FASN, MFGE8, FBXO2, CHGB, KIF21A, VAT1L, VAMP1, NACAD, PRUNE2, CADM3, SEZ6L2, KIF5A, PRPH, MAPT, MAPK3, KIF5C, CD24, GPX3, DDIT4, KIF3C, CADPS, SV2C, PNPLA2, AHNAK2, RTN3

Column: mmc3.xlsx-stained-gene
Genes (7): AIF1, MAP2, FABP7, GFAP, GLUL, NEFH, CLU

Column: mmc3.xlsx-housekeeping_genes-gene
Genes (17): CANX, AP1G1, TBP, EEF1A1, GUSB, RPS5, PPIA, ACTB, PGK1, HPRT1, TUBA1A, TFRC, UBC, GAPDH, EEF1B2, COX8A, B2M

Column: mmc3.xlsx-non_neuronal_genes-gene
Genes (35): SH2D1A, OSR2, CD3G, SLC36A2, ICOS, LUM, CCL11, CDH19, FABP7, MMP2, SOX17, ICAM2, GPIHBP1, GJA1, PLLP, AJUBA, CD68, GLUL, MAG, ARG1, PLA1A, COL1A1, KCNJ10, EMID1, C3AR1, UNC45B, PECAM1, PRX, AIF1, PDGFRB, IL2RB, NCMAP, LILRA5, MCAM, CTSW

Column: mmc3.xlsx-sensory_neuron_genes-gene
Genes (209): KCNJ11, NPY2R, GRIK2, GABRB1, GABRB3, CRHR1, NTS, LPAR5, CACNG2, CACNA1B, HCN4, P2RY2, IL6ST, P2RX2, KCNK18, PTGER1, GRIK3, OPRL1, HTR1F, SCN4B, SCG5, KCNH8, TRPM4, KCND3, CHGB, GABRG2, NOS3, KCNJ4, HTR3B, OSMR, OPRM1, HTR7, GABARAPL1, SCN11A, GABRG1, TRPM3, KCNC3, GRIA1, LPAR3, MCHR1, SLC17A8, RAMP3, CACNA1D, CACNA2D3, KCNMA1, KCNQ2, KCNB1, KCNJ12, NDEL1, CCL2, NEFL, HTR4, PKD2, KCNU1, ABCC8, CALCA, TRPV1, SCG2, MRGPRX1, NEFH, KCNK2, VGF, CACNA2D1, GRM7, TMEM38B, HTR2A, KCNA4, PROKR1, GRIA2, GLRB, GRIK1, SCN1B, GRIK4, SSTR1, PTGFR, CACNB2, GABRA3, HCRTR2, HCN1, KCNC4, SCN2B, LPAR1, IL31RA, KCNG2, CACNA1H, CCL25, GRIA3, POMC, NMB, CRCP, TNFRSF11A, TRPC7, IL1RAP, GRIN1, PTGDR, AGRP, GABRB2, KCNH6, TRPV2, KCNQ3, KCNT2, GRM8, KCNK4, HTR1A, GABBR1, OPRK1, SCN5A, HTR1D, KCND1, GABARAP, TNFRSF1A, HTR3A, KCNMB4, KCNS1, KCNB2, SSTR2, TRPM2, ADCYAP1, CKLF, CACNA1A, HCN2, KCNT1, P2RY1, KCNIP1, SCN8A, CARTPT, CELSR2, PF4, KCNIP4, GABARAPL2, KCNK1, GRIK5, HCN3, TAC1, NEFM, PROKR2, PCSK1N, MRGPRD, TRPC4AP, CACNB4, SCN1A, KCNC2, P2RX3, MRGPRE, KCNG4, HCRTR1, KCNC1, PTGIR, TRPM7, NRP1, TRPC6, SCG3, SCN9A, KCNA1, NOS1, KCND2, AQP1, KCNIP3, TMEM38A, GABRA2, CACNA1C, P2RY14, NTF3, CCR10, KCNQ5, PTGER3, SLC17A6, BDNF, CELSR3, TRPM8, CACNA2D2, GRIA4, CYSLTR2, KISS1R, P2RX4, P2RX5, KCNA6, GRM4, KCNS3, GABRA5, KCNK13, SCN10A, GAL, CACNB3, KCNK3, TNFRSF1B, SLC18A1, SLC17A7, GABBR2, TRPC1, KCNH7, OPRD1, KCNV1, GALR1, KCNH2, PKD1, CHGA, KCNA2, INA, PTGER2, TRPC3, KCNH1, KCNIP2, PTGER4, GABRA1, P2RX6, TRPA1, IL1R1, NPY1R

Column: mmc3.xlsx-selected_neuronal_genes-gene
Genes (30): PVALB, SCN10A, TRPA1, RBFOX3, NTRK2, CACNA1A, NTRK1, NTRK3, ISL1, SPP1, ITGB2, TH, SCN11A, RET, TRPC3, BDNF, SCN9A, ATF3, PIEZO2, TAC1, NPY, MRGPRD, CALCA, CACNA1B, TRPV1, FOXP2, KIT, PRPH, SST, TRPM8

Column: mmc3.xlsx-neuronal_genes_mouse-gene
Genes (21): NPPB, IL31RA, NTRK2, TMEM233, TRPM8, LPAR3, ADCYAP1, ASIC1, NEFH, WFDC2, PVALB, FOXP2, SST, OSMR, KIT, MRGPRD, GFRA1, GAL, TAC1, HTR1F, TH

Column: mmc3.xlsx-neuronal_genes_human-gene
Genes (18): ATF3, CASQ2, KIT, TRPA1, NTRK3, SST, KCNV1, S100A4, STUM, MRGPRX1, PTGER3, NTRK2, ADCYAP1, CHRNA7, TRPV1, PIEZO2, REEP5, PVALB
